Paper: PMC8715940
Gene lists read by software from the paper's tables and supplementary files (Rummagene). Names were converted to human gene symbols, whatever the organism studied; row order is not kept.

Column: DataSheet1.xlsx-Supplementary_Table_1-Targets
Caption: Click here for additional data file
Genes (107): ADAM17, ADK, ADORA3, ADRA1B, ADRA2A, ADRB1, ADRB2, AGPAT2, ALK, AMPD2, AXL, BACE1, BIRC2, CACNA1G, CAMK2D, CAPN1, CASK, CASP1, CCND1, CCNE1, CCNT1, CCR5, CDC25B, CDK2, CDK5, CDK5R1, CHRM2, CHRNB2, CPT2, CSF1R, CSNK2A1, CTSC, CTSK, CTSL, CX3CR1, DDAH1, DPP7, DPP9, ECE1, EDNRA, EIF2AK3, EPHX1, EPHX2, F9, FKBP1A, FLT1, GABRG2, GHRL, GRIN2B, GSK3B, HCRTR1, HRH3, HTR1A, HTR2B, HTR3A, HTR4, IL6ST, IMPDH2, IRAK4, ITK, JAK3, JUN, LCK, LIMK1, MAP3K8, MAPK10, MAPK11, MAPK3, MAPK8, MAPK9, MAST1, MEN1, MERTK, MME, MMP2, MMP3, NMT1, NOS2, NPY5R, NTRK2, OPRL1, P2RX7, PDE10A, PDE4D, PDE7A, PDPK1, PER2, PIK3CD, PIM2, PLA2G7, PLD1, PLD2, PPIA, PREP, PTGS1, PYGL, SMO, SSTR2, STAT3, TACR3, TGFBR1, TGFBR2, TIE1, TRHR, TYK2, TYRO3, VRK2

Column: DataSheet1.xlsx-Supplementary_Table_1-AD_pathway
Caption: Click here for additional data file
Genes (36): ADAM17, AKT1, APH1A, APH1B, BACE1, BAD, CAPN1, CASP3, CDK5, CDK5R1, CHRM3, CHUK, CSNK2A1, EIF2AK3, ERN1, GRIN2B, GRM5, GSK3B, IKBKB, INSR, MAP3K5, MAPK10, MAPK3, MAPK8, MAPK9, MME, MTOR, NCSTN, NOS1, NOS2, PIK3CA, PIK3CD, PSEN1, PSEN2, PSENEN, PTGS2
